Gene lists read by software from the paper's tables and supplementary files (Rummagene). Names were converted to human gene symbols, whatever the organism studied; row order is not kept.

Genes (21): KRAS, POLD1, POLE, PTEN, TP53, MUTYH, EGFR, MSH6, MSH2, PIK3CA, AKT1, PMS2, ATM, APC, DPYD, MLH1, EPCAM, BRAF, ERBB2, MET, NRAS
Column: 12885_2023_11382_MOESM2_ESM.xlsx-Sheet1-Supplementary_table_1_The_gene_lists_of_EC-20_and_expanded-499_panel
Caption: Supplementary Material 2

Genes (497): KLF4, PIK3R1, BARD1, KAT6A, GATA3, ETV1, ELOC, FANCA, CREBBP, NSD3, TP53BP1, NSD2, FOXO1, PRKD1, FGF19, RPTOR, RAD51C, CHD2, ARFRP1, NUF2, TNFRSF14, ERG, RB1, SETD2, NFE2L2, IRS2, LMO1, EGFR, RUNX1, SLIT2, VHL, ASXL1, AKT1, RAD50, FAT1, AGO2, EMSY, ETV6, INPP4A, NKX2-1, LRP1B, GSTA1, FOXL2, NCOA3, CBFB, PMS2, FGF4, SUZ12, RUNX1T1, LZTR1, FANCD2, PAK1, MYC, BRIP1, NTRK3, H2BC5, KDM5A, FOXP1, AKT3, RYBP, HOXB13, ARID1A, NTRK2, GATA2, SOCS1, PPP6C, KIT, PIK3R2, RICTOR, CDKN2C, PNRC1, FLT1, PTPRD, BAP1, CCND1, POLE, SDHC, WT1, ABRAXAS1, INHBA, EWSR1, PDPK1, KEAP1, FGF14, FBXW7, PRSS8, HGF, NF2, GABRA6, ID3, REL, KEL, MUTYH, HSD3B1, IRF4, DOT1L, MEN1, CYSLTR2, CYLD, BLM, SPEN, IDH1, SOX9, STAG2, MYD88, ANKRD11, JAK2, MPL, MSI2, NOTCH4, STAT5B, MAPK3, MYOD1, FH, CDK4, KNSTRN, NRG1, GRIN2A, AR, H3-3A, PHOX2B, ABL2, RTEL1, MALT1, ERF, IRF2, RAC1, GNAS, CUL3, TMEM127, SOX17, STAT3, MDM2, RHEB, TAF1, TP63, MLH1, ASXL2, AXIN1, FGF6, RHOA, MET, MCL1, SRC, PDCD1LG2, OPRM1, RNF43, TET2, ALOX12B, SF3B1, GNA11, NAT2, CBL, CDH1, CD276, FANCG, BCORL1, POLD1, TRAF2, EPHA5, GSK3B, RIT1, MYCL, PIK3CD, SRSF2, EGF, CHEK2, E2F3, TYMS, NFKBIA, IRS1, SPTA1, MSH2, PTCH2, FANCE, IKZF1, ERCC3, PRKCI, IGF1R, RANBP2, MSH6, SDHA, SYK, PIK3C2G, PPARG, LYN, FAS, TGFBR1, EPAS1, RAD21, GATA4, EIF4A2, NRAS, KDM5C, NOTCH2, HLA-B, FOLR3, NUP93, FYN, FLT4, ERRFI1, RAB35, CHD4, TGFBR2, RAD51D, MAP2K4, PRKAR1A, BCL2L1, RRAS2, COP1, JUN, SMAD2, HNF1A, PBRM1, PARP1, DIS3, ACVR1, MITF, SDHD, FANCF, CCNQ, IL7R, DUSP4, APC, EPHA7, BCL2L2, SH2B3, IKBKE, FGFR3, SMAD4, CTNNA1, TSC1, HDAC4, SDHAF2, FRS2, SLX4, GLI1, SUFU, SPOP, FGFR4, DAXX, SOX10, BRCA2, RASA1, PAX5, CCND2, TSC2, PTPN11, SHOC2, CD74, NSD1, DNMT1, PRDM14, MST1R, GREM1, MTOR, PDK1, CDC42, PAK5, CXCR4, PTPRS, ATRX, ZNF703, PREX2, GID4, ARID2, IDH2, SLC19A1, GOPC, MYCN, XPO1, HDAC1, TRAF7, KRAS, GNAQ, MED12, NBN, CDC73, JAK3, EIF1AX, DNAJB1, PPP2R1A, TCF3, U2AF1, H3-3B, SDHB, CD79A, YES1, EPHA3, TAP2, PAK3, CCN6, PIK3CB, MEF2B, FANCL, TSHR, RAD52, PDGFRA, PTPRT, RECQL, ROS1, TET1, MAP3K14, CSF1R, AXL, CIC, YAP1, B2M, PTCH1, RET, MGA, FGFR2, AKT2, H1-2, PRKN, HLA-A, CD79B, CSDE1, FLCN, MAP2K2, FOXA1, RPS6KB1, LRRK2, PIK3C3, FANCC, TENT5C, BCL2L11, BCL6, MAPK1, IGF1, SOX2, PDGFRB, BTG1, RBM10, ARAF, INPPL1, WWTR1, ERCC4, BIRC3, KDR, FGF10, PIK3C2B, BCOR, ERBB4, TEK, CCND3, MDC1, RAC2, SMARCD1, TERT, AURKA, PGR, TBX3, BRAF, CALR, SOS1, GATA6, PIK3CA, BCL10, ERBB3, EED, CDK8, FGF23, STAT4, ARID5B, NEGR1, ERCC2, STK11, TNFAIP3, H3C2, CDKN2A, STAT5A, RRAGC, EPCAM, HRAS, CD274, DICER1, CRLF2, ERBB2, ALK, VEGFA, PALB2, CSF3R, PPM1D, PIM1, SMARCB1, EP300, DROSHA, PARP2, MSH3, FGFR1, SNCAIP, KLHL6, AURKB, BCL2, IL10, KMT2A, AXIN2, PMS1, RAD51B, FUBP1, PIK3CG, SMARCA4, DNMT3B, ARID1B, H3C8, LATS2, NTRK1, TOP2A, TOP1, GATA1, NF1, TP53, MAP2K1, RXRA, DDR2, BRD3, GRM3, CDKN1A, RAD51, PTEN, ACVR1B, RRM1, ATR, MRE11, INSR, GNA13, KMT2B, RPS6KA4, MAP3K13, RECQL4, ERCC5, BRD4, KMT2D, CDK12, JAK1, CDKN2B, NOTCH3, ZBTB2, ADGRA2, CARD11, SMAD3, CARM1, ATM, IFNGR1, KMT2C, MAX, FGF3, CRKL, LATS1, CEBPA, INPP4B, RAF1, AMER1, BMPR1A, PLCG2, CTNNB1, FLT3, ERCC1, BRCA1, DNMT3A, XRCC2, HSP90AA1, ELF3, MAGI2, PIK3R3, NPM1, ZNF217, RAD54L, CTCF, MAP3K1, EZH2, NCOR1, MDM4, PDCD1, TAP1, NOTCH1, CCNE1, CTLA4, KDM6A, EML4, ESR1, CDKN1B, IGF2, CASP8, XIAP, QKI, RARA, ABL1, PRKDC, CDK6, ROCK1, SMO, CHEK1, EPHB1, PRDM1, BTK
Column: 12885_2023_11382_MOESM2_ESM.xlsx-Sheet1-Unnamed_3
Caption: Supplementary Material 2

Paper: PMC10512642
